Gene lists read by software from the paper's tables and supplementary files (Rummagene). Names were converted to human gene symbols, whatever the organism studied; row order is not kept.

Genes (555): ITIH5, UCKL1, ZNF485, ZNF208, TATDN3, TUBGCP6, CA4, U2AF1, SKI, CCDC159, SCN2A, ZNF675, DAAM2, ANXA4, TMEM143, CPNE1, RAB15, UBE2G2, SDHA, HERC6, ABCA2, SNX33, ITGAX, HACE1, TRPV6, MECR, PMF1, SHKBP1, FLYWCH1, ACADVL, KHDRBS1, MAST1, MVB12A, KNDC1, PEA15, VWF, FAM216A, MPV17, RALGDS, TMA16, TSLIG3C, GPSM2, NUBP2, TRMU, TMEM128, RBFOX3, CIT, PCMTD2, PPM1F, ADARB2, PELI3, ITFG2, GPER1, UBE2J2, ILF3, TMEM132A, HLA-A, COPB1, TOP2B, ARHGAP19, LARP7, MAPK11, EBF4, CUEDC1, GALK2, GRIK5, NDUFB10, MAML1, SLC66A2, MRTFA, DPH6, ST3GAL5, TGFBR1, POLD4, CZIB, RPS9, BCHE, AVIL, SLC12A8, CCDC192, PRKCSH, POLN, RUFY2, LRRC51, LRAT, RRM1, TMEM214, DNAJC2, ROGDI, OBSL1, IGFBP6, HEMK2, INTS14, DOP1B, RRN3, SPAG7, KCTD6, NEK4, SACS, CCDC136, HDIP1, AUP1, GOLGA3, VILL, NABP2, PPCS, MRPL18, H2BC5, LYRM1, FERMT3, DAP3, ARHGEF17, NDRG1, SGSM1, MARCHF5, GARS1, FMO5, SLC67A2, BLTP3B, RCC1, INHA, SMN2, ACSL5, PIP5K1C, DAPK2, FUBP3, CNNM1, CCM2L, YAE1, GK3, VEGFA, MTX1, C15orf61, DPP3, CRADD, MX1, FASTKD4, HERC3, THAP3, UFSP2, ABCB9, NCAPD2, RNF38, CORO7, DPM2, ADAM15, EME2, TTYH3, CNOT8, CHD5, UBE2I, RAD54B, TMEM18, MYADML2, FASTK, PTOV1, IQCB1, TMBIM1, DAPK3, DECR1, ZNF415, TCEA3, COMMD3, PLS1, ZFYVE19, NECAB3, SCAMP4, SSX2IP, CD2BP2, LMF1, LPAR6, KLHL22, ZFPL1, MAN2B2, SLC7A11, RALYL, SHISA9, SAYSD1, CLINT1, RHPN2, ECI1, POMGNT2, SSBP4, RARS2, SLC6A12, PIK3CA, FKBP1B, QTGAL, SLBP, UBAC2, AP3S2, BCL11A, KCNT1, PSENEN, ERI2, ARFGAP2, BIN1, HSPH1, FGF22, TTC12, TSPOAP1, JMJD7, SLC16A1, PLCB2, MPG, CCDC91, WDR6, RDH11, PHYH, GCN1, NOL4L, ANLN, APIP, PRKAG1, METTL26, MGAT3, TMEM178B, ASAH2B, PTDSS2, TFEB, OMA1, ACOT8, DNAH17, PRMT8, CCNE2, STAG3, ESYT3, KLC2, EPDR1, MARS1, TEX261, ARHGEF10L, TM7SF2, KHDC1, TARS1, SUFU, TMEM59L, CASP8AP2, UBE2D1, SAE1, ARV1, DENND2A, EXTL1, NUDT22, GTF3C3, GATAD2A, PLOD2, PFKP, DRC4, COX11, UNC119, NOS1AP, THUMPD3, TRA2B, ACTL6B, CYP2E1, TRAF3, PRP4K, PCBP4, SPPL2B, ANKLE1, ACAA1, ZNF180, PRPF40B, SUOX, TMEM107, GGN, NR2C2, RPA3, CEP72, TRAPPC8, GALNT14, NCAPH2, CD34, KIAA0232, AKT1S1, ABCA8, SLC7A7, RHNO1, LRRC57, FAM178B, SRSF2, CACNB4, CASP9, TMEM184B, PLEKHJ1, TSC2, TNS2, AZIN2, HP1BP3, WDR18, SNRNP70, PRRT1, TRAPPC2L, CADPS, STXBP2, FUS, SCNN1D, MPHOSPH6, TMEM222, SH3TC2, VAV3, CHI3L1, DUT, PLAAT3, PAIP1, CBFA2T3, ENY2, SPART, PLCG1, CYB561D2, EZH1, CRELD1, XPA, HAUS4, APMAP, CCDC6, SYT15, NRDC, ABHD4, HIBCH, HIF1A, AKT1, FLRT2, GSDME, ZNF189, NUP37, BPHL, GPC1, ZNF771, BRD10, ATF7IP2, RPL9, B9D1, DBN1, DDX56, C16orf86, ZBTB16, KIAA1755, NCAPD3, NPM3, FRMPD2, CINP, CTTN, MGRN1, KLC4, KDM5B, PICK1, SAMD14, PPT1, OGDHL, GTPBP1, TMTC2, ZNF564, DNAL1, PSPC1, TMED4, KLF4, PPP1R14A, PTGFRN, INTS11, GSTK1, UAP1, FKTN, MOG, DGCR6, ACO1, KCNK1, PDE2A, SLC39A12, TMEM129, TSPAN17, HMGCL, PSME3IP1, SLC33A2, NIPA2, MATK, IMPA1, GSTA4, NDUFS2, ATOSB, RGCC, IKBKB, ECE1, MRPS24, SMAD1, TATDN1, MBD1, NMT2, LIMCH1, AKR1A1, NOC2L, ANKRD2, MBP, JMJD4, ZNF688, TXNRD1, SPG11, EZH2, E2F4, SLCO1A2, COL8A1, GSTCD, NMRAL1, MGAT1, TNFSF13B, KCNQ2, CDK5RAP1, ASGR1, ARHGDIA, ADGRB2, NEIL2, CNN2, CACNA1B, PRODH, RELA, IFI35, CIB2, DAZAP1, PEX19, ATG2B, TPRKB, PTGDS, C3orf62, CDK7, FKBP9, RPP21, THEM5, SEPTIN9, MKNK2, ARMC6, ITGAL, R3HDM4, RGS19, SSH2, RCN3, TTLL4, DYNLT2B, ZNF30, RFXANK, MIS18A, ARMC8, UBE2Z, HDAC3, SDR39U1, NSUN5, GLIPR2, DENND4B, CALCOCO1, PNPLA8, STRIP1, TMOD1, CRAMP1, PLSCR4, SLC2A4RG, SNX32, FCER1G, CCNB1, DGAT1, ARK2N, C1orf52, FBXO7, MMP24OS, MIA, DNAJC17, ADA2, SMAD4, PDGFRB, DHRS12, CPNE5, ZDHHC16, COL18A1, DET1, PTK2B, FOXRED1, ZSCAN29, RRP7A, CORT, IMPDH2, SCMH1, REX1BD, ABCG1, HSD17B11, BCAS2, POLD1, ETV5, MFSD8, HOMER2, MCRIP2, RANBP3L, SLC66A1, HSD17B6, PAX6, FAM171A2, HMBS, KIZ, GIMAP2, TSGA10, TMEM230, KLHDC2, C12orf60, COMMD4, ST3GAL3, SLC35E4, PHF10, ATXN3, RSRP1, SLC2A6, SARM1, CHMP6, RECQL5, PRPSAP1, SNRPC, METRN, ST3GAL4, PHC2, LIN7B, FSTL1, SLC2A11, SRSF5, PCNX3, MEIKIN, ZNF845, THRAP3, LGMN, CYB5D2, LRRC49, PDZRN3, CNPY2, APRT, NAB2, NOP53, TSPAN15, CDK18, ZNF691, CPEB2, CUL7, ZNF43, EXOC3, KCNJ8, CD46, ZC3H3, HDAC10, AGPAT5, LZTFL1, TMEM106C, YIF1A, NSMCE2, ZNF268, TRAFD1, SLC37A3, ZNF623, ANO8, DNAJB12, ZMYM6
Column: pgen.1009182.s006.xlsx-B-Unnamed_6
Caption: the prefrontal cortex of our discovery cohort (n = 17/11 PD/controls; Table A in **S1 File**)  A: Cohort demographic and experimental information. B: DTU events. Table of identified DTU events, grouped by cohort (replication, discovery) and tool (DRIMSeq, DEXSeq). Gene-level and transcript-level p-values as reported by stageR (after FWER correction). Effect size corresponds to the coefficient of the condition variable (Control, PD) in the analysis model.(XLSX)  Click here for additional data file

Genes (555): ATOSB, FAM171A2, RPS9, DENND2A, ZNF30, HACE1, SSBP4, CADPS, RBFOX3, ST3GAL5, ZMYM6, ASAH2B, GSTA4, RPL9, TMEM143, DOP1B, BRD10, ZNF688, SH3TC2, MOG, KHDC1, IFI35, SNRNP70, ADGRB2, PICK1, FERMT3, GALNT14, RECQL5, NABP2, NSMCE2, ACO1, ZNF189, CD2BP2, CPNE1, THAP3, ARHGEF17, TRPV6, FLYWCH1, PTK2B, UBXN6, HOMER2, HDIP1, KHDRBS1, ARV1, FUBP3, TSPOAP1, JMJD4, FCER1G, SPG11, CYP2E1, ZSCAN29, TTYH3, MTX1, HP1BP3, MAST1, PAIP1, E2F4, TMEM230, COMMD3, KCTD6, ZNF485, MPV17, UBE2G2, ZBTB16, ADAM15, ST3GAL4, KLHL23, CRADD, ACADVL, INTS14, DDX56, EME2, COL18A1, GPER1, XPA, NDUFB10, MRTFA, ZNF564, MIS18A, ETV5, DPP3, TMBIM1, ZFYVE19, MMP24OS, CZIB, TCEA3, SEPTIN9, ERI2, PCNX3, PRRT1, CDK18, SPPL2B, NPM3, IQCB1, RALGDS, APRT, UCKL1, TTLL4, DECR1, KCNJ8, ROGDI, MAML1, GATAD2A, PHF10, TEX261, SUOX, SLBP, RELA, SLC7A11, EXOC3, ARMC6, SLC2A4RG, NEIL2, PTDSS2, NMT2, SLC37A3, RRM1, IGFBP6, CRAMP1, R3HDM4, MGAT1, CIB2, GPSM2, POLD4, DGCR6, TMEM107, CDK7, TMOD1, CCM2L, MCRIP2, SLC33A2, FUS, MX1, NCAPD3, MVB12A, JMJD7, DPM2, PDGFRB, PELI3, ANO8, PTGFRN, SLC35E4, ARHGEF10L, NUDT22, PLCG1, CALCOCO1, CASP9, PRMT8, SARM1, RPP21, PHC2, DYNLT2B, VILL, DENND4B, PRKAG1, OMA1, MBD1, STXBP2, PRPSAP1, ARK2N, MPHOSPH6, UFSP2, STRIP1, UBE2I, KLHDC2, GLIPR2, AKT1S1, FAM178B, CPNE5, DBN1, STAG3, KLF4, BCAS2, TOP2B, TMEM214, CASP8AP2, RRP7A, PLS1, SLC7A7, RGCC, ZNF623, HAUS4, ZNF845, RUFY2, MKNK2, PRODH, TPRKB, CYB561D2, ZNF208, DNAH17, KNDC1, ANXA4, BIN1, IMPDH2, AGPAT5, TTC12, NR2C2, TMEM132A, NEK4, CCNE2, NOP53, APMAP, ILF3, FSTL1, ABHD4, SCMH1, DGAT1, HEMK2, QTGAL, ECE1, MYADML2, GIMAP2, ARMC8, RNF38, VWF, DAP3, NSUN5, MRPS24, PPM1F, RAB15, IKBKB, PSENEN, ACOT8, RHPN2, NIPA2, H2BC5, CNN2, DUSP14, NDUFS2, FRMPD2, CBFA2T3, PLEKHJ1, DNAJB12, CHI3L1, COL8A1, POLN, PFKP, CHMP6, TSLIG3C, KCNQ2, FOXRED1, CCDC159, LRAT, SYT15, YIF1A, GK3, PIP5K1C, FASTKD4, HSPH1, METRN, SMAD4, PRPF40B, KLC4, HMGCL, GSTK1, RPA3, SLC16A1, ECI1, ASGR1, FCGBP, RHNO1, ADARB2, AP3S2, TMEM178B, SUFU, BLTP3B, U2AF1, SLC66A1, SHKBP1, SPAG7, HERC6, CLINT1, ITFG2, ZNF691, KDM5B, LRRC57, KIAA1755, GALK2, SCAMP4, TRAF3, TRMU, ZNF43, SGSM1, APIP, FLRT2, TSGA10, FGF22, PPT1, MAN2B2, SNX32, MGAT3, GPC1, METTL26, PHYH, RDH11, CTTN, TMTC2, LRTOMT, ARFGAP2, PLCB2, C15orf61, DET1, SLC6A12, COX11, EZH2, RANBP3L, CDK5RAP1, ITIH5, CNNM1, DAAM2, CHD5, GSTCD, CCDC91, KIZ, THRAP3, CD34, WDR6, SACS, MBP, FKTN, DHRS12, DAPK2, TNFSF13B, ENY2, FKBP9, NDRG1, FBXO7, BCL11A, BCHE, ZNF675, HSD17B11, SPART, SHISA9, TATDN1, INHA, ZNF180, MECR, SLC12A8, TMEM128, LYRM1, PEA15, SCN2A, SAMD14, PLOD2, CNOT8, RARS2, PRP4K, FKBP1B, SMAD1, DNAL1, PPP1R14A, EBF4, GOLGA3, PNPLA8, HIBCH, TMEM129, NUBP2, MIA, PDZRN3, TRAPPC2L, CD46, VAV3, HLA-A, OBSL1, CUL7, PCBP4, CACNB4, ANKLE1, IMPA1, ZNF771, CINP, C12orf60, HSD17B6, ACSL5, CPEB2, NOC2L, ATXN3, WDR18, PIK3CA, SNRPC, LPAR6, COPB1, NUP37, CA4, MAPK11, CYB5D2, MGRN1, ABCG1, TMEM184B, DAZAP1, SDR39U1, ABCB9, TMEM59L, FMO5, DNAJC17, TATDN3, PLAAT3, FAM216A, KCNK1, SRSF2, TRAFD1, THEM5, TRAPPC8, MFSD8, CCNB1, SMN2, PEX19, RCC1, HIF1A, C1orf52, TSPAN17, C3orf62, AVIL, PMF1, RFXANK, GSDME, TMEM222, SAE1, TM7SF2, ANKRD2, AKT1, TUBGCP6, ADA2, PDE2A, LIMCH1, ZDHHC16, TRA2B, NMRAL1, MATK, CCDC6, DUT, UBE2J2, MRPL18, ATG2B, GTF3C3, NOL4L, TNS2, SLC2A11, UBAC2, ITGAX, AUP1, CRELD1, FASTK, SSX2IP, NAB2, TFEB, HERC3, PLSCR4, PTOV1, C16orf86, ZNF268, CCDC136, RAD54B, SKI, ZC3H3, LGMN, TARS1, EXTL1, LARP7, TMEM106C, PCMTD2, LRRC49, TGFBR1, ITGAL, PSME3IP1, RALYL, THUMPD3, SRSF5, PPCS, CNPY2, PRKCSH, SAYSD1, POLD1, PSPC1, ZNF415, SCNN1D, LIN7B, KCNT1, ARHGAP19, TMEM18, ZFPL1, KLC2, SRCIN1, RGS19, ABCA2, GTPBP1, SLC2A6, EZH1, DNAJC2, DPH6, UBE2Z, TSC2, TXNRD1, NBPF14, RRN3, NRDC, HMBS, YAE1, SSH2, NCAPH2, UBE2D1, GGN, KIAA0232, ARHGDIA, HDAC3, BPHL, CUEDC1, TSPAN15, HDAC10, PAX6, PTGDS, UAP1, REX1BD, KLHL22, SNX33, UNC119, CORO7, ACAA1, NOS1AP, VEGFA, GCN1, SLC39A12, ABCA8, POMGNT2, MPG, ESYT3, EPDR1, TMA16, B9D1, ACTL6B, SLC67A2, CEP72, SDHA, NCAPD2, TMED4, COMMD4, RSRP1, GRIK5, ANLN, CORT, NECAB3, LZTFL1, RCN3, CIT, OGDHL, INTS11, ATF7IP2, DRC4, ST3GAL3, DAPK3, CACNA1B, AKR1A1, SLCO1A2, LMF1, SLC66A2
Column: pgen.1009182.s006.xlsx-B-Unnamed_7

Paper: PMC7660910
